Paper: PMC12407385
Gene lists read by software from the paper's tables and supplementary files (Rummagene). Names were converted to human gene symbols, whatever the organism studied; row order is not kept.

Column: v1.xml-Table_2-Disease_state
Genes (26): ATM, ATR, BLM, BRCA1, BRCA2, BRIP1, CHEK2, ERCC2, ERCC3, ERCC5, FANCA, MLH1, MSH2, MSH3, MSH6, NBN, NTHL1, PALB2, PMS1, PMS2, POLE, RAD50, RAD51C, RAD51D, RECQL4, TP53
